Paper: PMC7363077
Source: Rummagene, which extracts columns of genes from supplementary tables. Genes are given as human symbols even where the study used another organism, and not in the table's order.

Column: pbio.3000745.s032.xlsx-S13_heteroplasmic_sites-gene
Caption: somatic and germline tissues of an individual or in two generations of a pedigree (**S13 Table**)  Heteroplasmic sites (inherited heteroplasmies) in the two mouse pedigrees.(XLSX)  Click here for additional data file
Genes (9): MT-CO1, MT-CYB, MT-ND4L, MT-ND6, MT-ND4, MT-ND5, MT-CO3, MT-CO2, MT-ND1
